Paper: PMC7198574
Gene lists read by software from the paper's tables and supplementary files (Rummagene). Names were converted to human gene symbols, whatever the organism studied; row order is not kept.

Column: 41419_2020_2543_MOESM7_ESM.xlsx-工作表1-Differentially_expressed_mRNAs
Caption: NP cell expression profile: 386 mRNAs were upregulated and 213 were downregulated (Supplementary Table **S3**)  Supplementary Table S3
Genes (594): H1-1, TSPAN4, SRI, GLTP, DEPP1, KRT20, H2AC11, KCNG1, BTNL3, COL1A2, ORMDL1, ACTL6A, CCND2, TNNC2, PTGES, UBAP1, TMEM253, HHIPL1, TUBB2B, CETN2, PRRX2, HLA-DRA, PHLDB2, ICAM3, PF4, ZNF22, MARVELD1, CCDC30, SMCR8, ATP8B3, ZHX1, RAI2, CEBPB, CD24, PGF, SPNS3, PRM2, ATG9A, ST6GALNAC1, HTRA1, H2BC12, TKFC, PCBP1, MIA2, KLF8, CD81, SBNO1, DCAF15, ENO1, RMND5B, POLR2J2, OTUD4, MMP2, GSX2, MEN1, PTPRB, IL27RA, FNDC1, RAMP3, TCEANC, IER2, CD1B, CBX6, TOB1, SPATA31A1, MPLKIP, CYP26C1, JUN, BRI3, SLC26A1, XCR1, FAM162A, THADA, DNAJC9, TXNRD1, TACC1, ZNF521, P2RY2, NRN1, DICER1, BSDC1, ADAM9, AEBP1, DIPK1B, SLC35E2B, SLC6A18, ING2, IRX3, TWIST1, TOX2, TIPARP, FOXF1, BTRC, MKKS, PRR5-ARHGAP8, PYCR2, EPHA10, CAMTA1, TNF, CDK2AP1, CARF, CYTL1, TRIB3, MXRA8, ZNF14, SLC22A9, H3C8, SLC2A3, AHNAK2, B4GALNT2, COL4A1, FLRT2, PLCXD3, HLA-DRB1, MAFB, SNU13, TSPAN31, KLF4, H3C15, ANKRD50, INTS3, WDR70, SNORC, TBC1D10A, CRIP2, HSPA1B, FLT4, CCNE2, OSGEPL1, CST3, CD93, FPGS, EVI5L, H2AC13, YBX1, CCDC97, TLR9, PMVK, FPR1, LOXL3, FOS, NGEF, H2AC15, ZNF853, HFE, VMA21, DLX4, TMEM230, RP9, RBP4, UBXN11, FOXC1, SULT1A1, PRSS23, H2AC4, FUT3, PTCH2, KREMEN1, FOXO1, AMZ2, OR51A2, KRTAP19-2, LRRC15, SLC5A3, UCHL1, CHSY1, SCG5, RASD1, KCNK5, ACAN, WWP2, PIGT, CXCL2, STING1, ILDR2, VILL, CNMD, MEF2D, TRAPPC5, PMM1, LY6G6F, GPR25, TGFBR2, MRPS14, MLNR, NXPH4, MAD1L1, MTPAP, PYGO2, CCL5, LRRC4B, LYSET, ENO2, CSF2, ANAPC1, MGP, KIAA0319, CCL3, SWT1, SIVA1, CDON, RBFOX2, SLC7A6, H4C9, TIMM29, H2BC3, SOCS3, RETREG2, H2AX, GFI1, NR1H3, FAU, RPS6, NOD1, SERPINA5, TUBB3, SMIM3, HBA1, NOSTRIN, FUT4, CREB3L4, FAM117A, TMEM177, LTBP2, HADH, C1orf21, RGCC, IVNS1ABP, HAVCR1, TBCCD1, NUP62, PODN, GREM1, B3GALT4, TMEM132D, ADGRF1, HBB, DOK2, TFR2, B3GNT7, MFAP4, DEFA3, SLC36A3, LANCL1, HBA2, THAP8, PRKCI, MFAP2, FBXO2, PKD1, ID2, RPL31, KRT16, CAMP, F2RL1, PRR20B, TBXT, MED11, PRDX6, GAS1, TIMP1, PBX3, FBXO32, SLC35B3, RPS29, SOD3, RIBC1, HMGCR, CCDC9, ACTG2, PFKFB3, CD99, H3C13, MYO5C, MYO1C, FRRS1L, PPP2R1A, RBM24, NKG7, PEMT, FSTL5, ZFX, CCDC170, ARHGEF9, P3H1, IFT43, ATF4, COPG1, SYNJ1, CST2, TUFT1, GLT8D2, XPOT, CEBPG, PTGER2, GUCY1A1, MANBAL, GLTPD2, COXFA4L2, AGRN, CLNS1A, PDHA2, PCOLCE2, SNAI1, ZNF324B, PIMREG, TSHZ3, SFRP5, STARD10, NFKBIB, SFT2D3, BAMBI, CLPTM1L, EIF4A2, ZNF646, CP, NFIL3, DEDD, IFTAP, SLC43A3, ZFP36, GAPDH, CHI3L1, PITPNM3, H2BC11, MDH1B, BNIP3L, QRFP, SEC22C, RPL41, CRIP1, TPCN2, COMP, RNF138, BCAP29, HELB, COQ9, ABCB11, SCRG1, CRLF1, S100A8, MAP3K20, RGS11, DEXI, TMBIM4, CDKN1A, POU5F1, MLEC, BRD9, GPR108, RELL1, COL2A1, RGS2, KRT75, NCAN, H2AC19, ITGBL1, NDUFS6, PIGY, NFIA, BTBD3, SLC25A37, PLAGL1, IRX2, TREM1, CHPT1, GTF2H2C_2, SFPQ, CYTH3, NUPR1, RNF14, HBD, FMOD, KLF2, GASK1A, TNFAIP6, COL5A3, FN1, GRK1, KLF10, CTSF, PSMC6, LCOR, NXF3, COL8A2, ITFG2, POSTN, IGFN1, SOX11, TCHP, SPATA31C1, RPL19, S100A9, MEST, COPZ2, NOC3L, ZCCHC3, KCNJ2, COLGALT1, SLC25A29, H2AC21, METRNL, DARS1, SLF2, SLC36A2, SKP2, HLA-DRB5, BARX1, JADE3, TRPV5, CILP2, HES6, FAM3C, SNUPN, ARMCX1, KCTD12, COL4A3, CTIF, SCARA3, CLEC3B, CHD5, ZNF629, AMPH, FNDC3B, LGMN, GNG4, E2F1, EME2, TNFSF11, PEX5, CXCL1, AIF1L, H3C12, LZIC, HPR, MBNL3, TNNT3, NETO1, BCL2L10, COXFA4, EIF1, LRP12, H1-10, GPM6A, GRIPAP1, APLN, MIMS1, GUSB, CLU, STC2, FADS2, CRTC2, ATP11C, PLOD1, ABCB6, FAM229B, MARVELD3, H4C2, ZNF234, ETFA, APOD, QRICH1, KLHL21, SERPINA3, RRAD, NLE1, MYOD1, DGAT1, ACTR3, PDPN, H3C7, PTP4A3, ITGB1BP1, BCL2L2, TOP2B, SLFN12L, PVALB, ERLIN1, BAG1, EDAR, CYP1B1, TRMT112, AMY1C, LYPD5, LUM, TGFB1, TMEM128, NDRG4, TRAPPC10, COL9A3, UNC50, INTU, EFCAB5, GNE, CTSD, TMEM45A, ALLC, POLR2C, ITPKA, RBM38, PPBP, PARP16, PITHD1, RPL13, ANKRD37, CRTAP, ARHGEF37, NGDN, NSG2, PFKFB2, AMY2B, RHOB, S100A4, EFNB1, MT1G, NOL3, GGT6, SPARC, UBA1, H3C2, PRRT1, RABAC1, ANGPTL6, KBTBD6, CD164L2, H2AC7, LGALS3, PLXDC2, TC2N, SIAH1, JUNB, SFSWAP, KCNN4, ACP7, EPHX4, CFHR4, RPS2, GPR146, ANKH, GAGE10, RPL15, MROH1, USP20, NKAIN2, C1RL, SETD6, AP3M2, TRAPPC12, KRT19, H4C5, PLBD2, FAM167A, NQO2, FBXW8, HMBOX1, EXTL3, DSEL, TEX11, PTTG1IP, ANXA3, PICALM, LAPTM4B, GSTT1, IGFBP4, HDAC9, VAX2, SAT2, RUSF1, ATF5, SLC16A3, PPP2CB, OTOP3, PRELP, DCN, H4C4, MSMP, GPR155, AMIGO3, SPAG4, NANOS2, S100A1, SP100, ECM1, WNT2B, MACO1, LAT, RAB6C, EGFL7, STARD8, YTHDF2, PDZK1IP1, SOCS6, GIT1, PER3
